Paper: PMC12435314
Source: Rummagene, which extracts columns of genes from supplementary tables. Genes are given as human symbols even where the study used another organism, and not in the table's order.

Column: ijbsv21p5185s1.pdf-0-Gene
Genes (7): MT-ND1 SOD2 TCEAL1 CAT GPX1 MT-CYB MT-CO3
